Source: Rummagene, which extracts columns of genes from supplementary tables. Genes are given as human symbols even where the study used another organism, and not in the table's order.

Genes (7): CD19, CD22, CD33, EGFR, ERBB2, TNFRSF17, TNFRSF8
Column: main.nxml--Target
Caption: have been approved, and a large number of ADC drugs are undergoing clinical trials (**Table 1**)  ADC drugs approved by FDA (up to March 2023)CD33CD30HER2CD22CD79bNectin-4Trop-2BCMAEGFRCD19Tissue factorFra

Paper: PMC10547921
